Source: Rummagene, which extracts columns of genes from supplementary tables. Genes are given as human symbols even where the study used another organism, and not in the table's order.

Genes (10): C9, SUPT20H, C7, C6, C12orf57, PLAC8, C3, C2, C5, C4A
Column: 40545_2023_Article_580.nxml--Unnamed_0
Caption: 0.923, the EVICS score was found normally distributed. The MPX conspiracy scale ranged between **1**  Conspiracy beliefs around MPX among the Lebanese populationn (%)C1C2C3C4C5C6C7C8C9C10C11C12C13C14C15C16

Genes (9): C12orf57, SUPT20H, C3, C5, C7, C4A, C6, C2, C9
Column: 40545_2023_Article_580.pdf-4-Unnamed_0

Paper: PMC10262146
